Source: Rummagene, which extracts columns of genes from supplementary tables. Genes are given as human symbols even where the study used another organism, and not in the table's order.

Genes (13): CCNA2 CCNB1 CCNB2 CCND1 CCND3 CCNE1 CDK2 CDK4 CDK6 E2F1 ETS1 MAP2K3 MAP2K6
Column: srep33035.nxml--Gene
Caption: 45 genes associated with the MAP kinase signaling pathway using HCC1806 and MDA-MB-231 cells (**Table 2**)  Human MAP Kinase Signaling Pathway RT2 ProfilerTM PCR ArrayFold regulationETS1CCNA2CCNB1CCNB2CCND1CCND3CCNE1CDK2CDK4CDK6CDKN1A (p21)CDKN1C (p57)CDKN2C (p18)E2F1MAP2K3MAP2K6

Genes (35): AKT1 AKT2 CAV1 CAV2 CCNA2 CCNB1 CCNB2 CCND1 CCND2 CCNE1 CDK4 CDK6 CDKN1A CDKN2A CXCL8 DUSP4 E2F1 EPHA2 INPP4B MAP2K1 MAP2K2 MAP2K4 MAP3K1 MAPK1 MAPK3 MCL1 MET MKI67 MTOR MYC NRAS PIK3CA PIK3CD PIK3R1 PTEN
Column: srep33035.nxml--Gene_1

Paper: PMC5015082
